Paper: PMC10795846
Source: Rummagene, which extracts columns of genes from supplementary tables. Genes are given as human symbols even where the study used another organism, and not in the table's order.

Column: diagnostics-14-00112.nxml-Table_2-Gene_Symbol
Genes (8): ELN, SMAD4, FLNA, SKI, FBN2, SLC2A10, EFEMP2, NOTCH1
